Source: Rummagene, which extracts columns of genes from supplementary tables. Genes are given as human symbols even where the study used another organism, and not in the table's order.

Genes (8): ZNF512B, SIGMAR1, G2E3, SLC9A8, C9orf72, VAPB, MOBP, SETX
Column: medi-103-e37401.nxml-Table_1-Gene

Paper: PMC10906646
